Paper: PMC8174060
Source: Rummagene, which extracts columns of genes from supplementary tables. Genes are given as human symbols even where the study used another organism, and not in the table's order.

Column: DataSheet_1.xlsx-ZA1_A2B2-Unnamed_1
Caption: were taken into consideration. The full results of differentially expressed transcripts are shown in **Supplementary Tables S1**  Click here for additional data file
Genes (133): ABCA2 AIG1 AKR1C1 ALAS1 ALOX5AP AMPD3 ANXA1 AP1S2 AP1S3 B3GNT7 BCL3 BST2 BTG2 C3 CD40 CD44 CD53 CD70 CD82 CD83 CHST2 COL9A2 COL9A3 CSF1R CSF2RB CXCL8 CYB561A3 CYBB CYLD CYP1B1 DAPP1 DDX60L DIAPH2 DPYSL2 EEPD1 EIF2AK2 EMP3 EPAS1 ETS2 FERMT3 FEZ1 FGR FTL GAS7 GGT1 GPT2 GRINA GSAP HCK HES6 HIP1 IFI6 IFIH1 IRF7 IRF9 JUN KCNN4 KLHL5 KYNU LAMP5 LIMD2 LMNA LPXN LRG1 LTK ME1 MMP14 MS4A3 MSC MT2A MX1 MYADM NCF1 NFE2L3 NFKB2 NFKBIA NFKBIE NOD2 NQO1 NREP OAS2 OAS3 OLIG1 OLIG2 ORAI1 OSBPL5 PARP14 PDGFA PEA15 PIR PKM PLA2G4C PLAUR PLEKHO1 POU2F2 PPP1R15A PTPRN2 RAB13 RAB31 RAB8B RASA4 RELB RUBCNL S100A8 SDCBP SEPTIN6 SH3PXD2A SLC25A10 SLC2A6 SLC7A11 SNX20 SP110 SPNS3 SQOR SQSTM1 SRXN1 STAR STAT1 SYTL1 TFEB TGFB1 TMEM176B TNF TNFAIP2 TNFAIP3 TNIP1 TRAF3 TYMP UNC45B VILL XAF1 XAGE1B ZMIZ2

Column: DataSheet_1.xlsx-ZA1-Unnamed_1
Caption: were taken into consideration. The full results of differentially expressed transcripts are shown in **Supplementary Tables S1**  Click here for additional data file
Genes (1051): A4GALT ABCA1 ABCA7 ABCB6 ABCC1 ABCC4 ABHD11 ABHD12 ABR ACACB ACADM ACADS ACP2 ACSF2 ACVR1 ADAM8 ADAT2 ADD2 ADGRA3 ADGRE2 ADISSP AEN AFF1 AGAP1 AGPAT4 AGPAT5 AGRN AGTRAP AHR AIF1 AK2 AKAP1 AKR1C2 AKT1S1 ALDH18A1 ALDH1B1 ALDH5A1 AMOTL1 ANAPC1 ANAPC15 ANKDD1A ANKLE1 ANKRD12 ANKRD13B ANKRD18A ANKRD50 ANPEP ANXA2 ANXA5 ANXA8 AP1AR APBA3 APOL2 APOLD1 APPL1 AQP3 ARHGAP18 ARHGAP26 ARHGAP9 ARHGEF10 ARHGEF3 ARHGEF6 ARL6IP5 ARL8A ARLN ARMC7 ARMH4 ARRB1 ARRB2 ASAP2 ATF5 ATG4A ATG7 ATP10A ATP13A3 ATP1A2 ATP23 ATP2B4 ATP6V0A2 ATP6V1F ATP8B1 AUH AXL B2M B4GALT6 B9D2 BACC1 BAMBI BARD1 BBS5 BBX BCAR1 BCAT1 BCL11A BCL2 BDH1 BIRC3 BLOC1S2 BMF BMP8B BOLA2B BRAF BRD3 BTAF1 BTN2A1 C18orf32 C19orf53 C1orf54 C2orf69 C3AR1 C4orf46 C6orf47 CA2 CACNA1A CACNA2D4 CACNB1 CAD CALN1 CAMK1 CAMKK2 CAMSAP1 CAPN2 CARD19 CASP10 CBFA2T3 CCDC144A CCDC146 CCDC57 CCDC86 CCDC88A CCL3 CCL3L3 CCL5 CCM2 CCNJL CCR1 CD276 CD36 CD55 CD68 CD74 CD9 CDC45 CDC50A CDCA7 CDCA7L CDCP2 CDK12 CDK2 CDK20 CDKN1A CEBPZ CEP43 CEP44 CEP83 CHCHD4 CHMP2A CHMP4B CHST11 CIDEB CIMAP1B CKB CLDN12 CLEC12A CLINT1 CLIP2 CLSTN3 CMPK2 CMTM3 CMTM4 CNTNAP1 CNTNAP3B COA7 COL1A1 COL24A1 COL6A1 COL6A2 COL7A1 COLGALT1 CORO2A CPEB4 CPPED1 CPSF6 CPT1A CPT1B CSF2RA CSRNP1 CSTA CSTB CSTF3 CTSD CTSL CTSZ CXCL10 CXCR2 CYFIP1 CYP26B1 CYP27A1 CYTH4 CYTIP DALRD3 DAPK2 DAPK3 DCAF16 DCAF17 DCANP1 DDAH2 DDIAS DDIT4 DDX21 DDX6 DDX60 DENND2D DGKD DGKG DHFR DHRS9 DHRSX DHX33 DHX58 DIPK1B DISC1 DLL4 DNAJB2 DNTTIP1 DOK1 DOK2 DONSON DPP8 DPY19L3 DPYD DRC2 DTNBP1 DTX2 DTX3L DUSP18 DUSP2 DUSP6 DYNLT3 E2F7 E2F8 EBI3 ECE2 ECM1 EDEM3 EDF1 EDNRB EEF1E1 EEIG2 EFHD2 EHD1 EHD2 EIF2B4 ELOA ELOVL2 EMB EMC3 EMC9 ENO2 EPB41L3 EPDR1 EPSTI1 ERLIN1 ESYT1 ESYT2 ETFB EVI2A EXO1 EXTL2 F3 FADS3 FAM110A FAM117B FAM120C FAM20C FAM216A FANCB FANCD2 FARSA FASN FBN2 FBRS FBRSL1 FBXL19 FBXO41 FCAR FCER1G FCGRT FEM1B FGD3 FGL2 FKBP14 FKBP2 FKBP4 FLNA FLOT1 FLOT2 FLYWCH2 FMNL1 FMNL3 FN1 FOS FOXO3 FOXP2 FSIP2 FUT7 FXYD6 G6PD GALNT7 GBP2 GBP5 GDF1 GEMIN4 GEMIN5 GFM1 GGTLC2 GHRL GIMAP8 GIPC1 GLUD2 GLUL GLYCTK GMCL1 GNA12 GNB3 GNPNAT1 GOLIM4 GOPC GPATCH3 GPC1 GPD1L GPM6B GPR132 GPR137 GPR160 GPR68 GPR85 GPSM3 GPX1 GPX4 GRAMD1B GRB10 GRIN2D GSDMD GSE1 GTF2IRD2 GTF3C4 GUF1 GXYLT1 GYG2 H1-10 H2AC19 HABP4 HAL HDAC7 HEATR1 HECTD1 HERC5 HERC6 HGD HIPK1 HIPK2 HIPK3 HIVEP1 HLA-A HLA-C HLA-DRB1 HLA-DRB5 HLA-E HLA-F HLX HMOX1 HOXA13 HPS4 HRH2 HSPA4L HSPG2 HYCC1 IARS1 ICOSLG ID2 IER5 IER5L IFFO1 IFI16 IFI27 IFI27L2 IFI35 IFI44 IFI44L IFIT5 IFITM1 IFITM3 IFNGR1 IFNGR2 IFT57 IFT88 IGF1R IKBKE IL10RA IL10RB IL13RA1 IL1B IL1RAP IL21R IL27RA IL2RG IL4I1 IL4R IL6ST IMPDH1 IPCEF1 IPO4 IPO5 IPO7 IQCN IQSEC2 IRAK2 IRF1 IRF2 IRF5 IRF8 IRX3 ISG15 ITGA4 ITGAL ITGAM ITGAX ITGB7 JAK3 JUNB JUND JUP KANK1 KBTBD11 KCNK5 KCNQ4 KIF17 KIFC3 KLHL23 KNTC1 LACTB LACTB2 LANCL1 LAP3 LARP4 LAT LCAT LFNG LGALS1 LGALS3 LGALS9 LGR4 LHX9 LILRA2 LILRB4 LIN9 LMAN1 LPAR1 LPAR2 LPP LRFN4 LRIG1 LRMDA LRP5 LRRC34 LRWD1 LSM1 LTB LY6E LYPD6B LYRM4 MACIR MAFB MAN2A1 MAP1LC3A MAP1LC3B MAP3K3 MAP7D1 MARCKS MARS2 MAT2A MATK MBTD1 MCM2 MCM6 MCOLN2 MDK MED14 MED21 MEI1 MEIOB MELTF METRNL MFHAS1 MGA MGAT4B MGLL MICA MICAL2 MICALL1 MILR1 MIS18BP1 MITD1 MMP15 MMP19 MNDA MOB3C MOSPD2 MOV10 MPZ MRPL53 MS4A4A MSH2 MSRA MSRB3 MT1E MT1F MTARC1 MTHFD1 MTMR11 MTMR12 MTMR4 MTR MTRR MTSS1 MTSS2 MUC19 MVB12A MVD MVP MX2 MYB MYBBP1A MYBPH MYD88 MYL6 MYSM1 NABP1 NADK2 NAGK NAT10 NBPF11 NCF2 NCF4 NCOA1 NCOA3 NDC1 NECAP2 NECTIN2 NEU1 NEU3 NEURL4 NFATC1 NFIX NFKBIB NHLRC3 NHP2 NHSL1 NHSL3 NIBAN2 NINJ1 NIP7 NKG7 NLE1 NME3 NME8 NNT NOC3L NOLC1 NOMO3 NOP16 NPTX1 NQO2 NT5DC3 NT5DC4 NT5E NTSR1 NUDT22 NUP155 NUP160 NUP210 OAF OAS1 OASL ODC1 OFD1 OGFR OPN3 OPTN OSBPL11 OSBPL1A OSGIN1 OTUD3 OTUD4 OTUD6B OXCT1 P2RX4 P2RY2 PADI2 PAICS PALM2AKAP2 PANK1 PANX2 PAPSS1 PAQR8 PARD3 PARP1 PARP10 PARP12 PARP9 PATZ1 PAXIP1 PCTP PDE1B PDLIM4 PDLIM7 PDPR PDZD8 PFAS PFDN5 PGBD5 PGD PHACTR3 PHF11 PHF21A PHF7 PHLDA1 PHLDA3 PIK3CB PIK3CG PIK3R4 PIKFYVE PILRA PIM1 PIP5K1C PKD1 PLAC8 PLCB3 PLD6 PLEK PLEKHA7 PLEKHH3 PLEKHO2 PLGRKT PLIN2 PLSCR1 PLXNB2 PM20D2 PML PMS1 PNKD PODXL2 POGK POGLUT3 POLD4 POLR1A POLR1B POLR1G POLR2J POLR3G POPDC3 POR PPARD PPAT PPIE PPIF PPIP5K2 PPM1M PPP1R18 PPT2 PPTC7 PRDM1 PRDM5 PREPL PRKCD PRKCI PRKDC PRLR PRMT2IP PRMT3 PRPF40B PRPS1 PRRC1 PRSS12 PSAP PSAT1 PSMB9 PTER PTGR1 PTGS1 PTMS PTPN22 PTPRE PTPRJ PTPRO PTTG1 PTX3 PUM3 PUS7 PXK PYCR1 QSER1 QSOX2 R3HCC1 RAB11FIP2 RAB24 RAB37 RAB43 RAB4B RAB5B RAPGEF1 RASAL2 RASGRP2 RBCK1 RBFA RBM12B RBM38 RBMXL1 RCN1 RCN3 REC8 RENBP RET RFC3 RFFL RGL1 RGL2 RGPD8 RHBDF2 RHOC RHOG RIF1 RIGI RIPOR1 RIT1 RLIG1 RLIM RMND5A RNASEK RNF130 RNF19B RNF213 RNF25 ROMO1 ROS1 RPS6KA1 RRAGA RREB1 RRP9 RUNX2 S100A10 S100A6 S1PR3 SACS SAMD9 SAMD9L SASS6 SAT1 SAXO6 SCAMP1 SCAND1 SCD SCML2 SCO2 SCRIB SDC2 SDC4 SEH1L SEMA4A SEMA4C SEPHS1 SEPTIN3 SERINC5 SERPINB10 SERPINB2 SERPINI2 SERTAD1 SERTAD2 SESN2 SETD6 SETD7 SETDB2 SGTB SH2B3 SH3BGRL3 SH3BP1 SH3BP5 SH3GL1 SH3TC1 SHANK1 SHFL SHISA5 SHOC1 SIGLEC1 SINHCAF SIRPB1 SIRPD SIRT6 SKI SKP2 SLA SLAIN1 SLAMF8 SLC15A3 SLC16A1 SLC16A3 SLC17A9 SLC19A1 SLC19A2 SLC22A15 SLC25A15 SLC25A23 SLC25A30 SLC25A36 SLC27A2 SLC29A1 SLC29A2 SLC2A9 SLC33A1 SLC37A2 SLC38A1 SLC38A12 SLC38A5 SLC39A10 SLC39A13 SLC39A14 SLC39A6 SLC40A1 SLC43A1 SLC43A2 SLC45A3 SLC48A1 SLC4A5 SLC4A7 SLC66A2 SLC7A1 SLC9A1 SLC9A9 SLC9B2 SLCO4A1 SLFN11 SLK SMAD5 SMAP1 SMARCC1 SMCHD1 SMIM29 SMN1 SMOX SNX11 SOCS4 SOD2 SORCS2 SORD SOX12 SP100 SP140L SPAG7 SPHK1 SPI1 SPIN1 SPIN4 SPSB1 SPTBN1 SRC SRGAP2B SRPK1 SSBP3 SSX2IP ST14 ST3GAL2 STAC3 STARD10 STAT2 STEAP3 STRBP STRN STX1A STX5 STXBP5L SUFU SULT1A2 SULT1A3 SUSD6 SYCP2L SYNPO2 TAF1 TAF10 TAF1L TALDO1 TAP1 TAPBP TARBP1 TASOR2 TAX1BP3 TBC1D17 TBC1D24 TBXAS1 TCERG1 TCFL5 TESK2 TEX15 TEX2 TFAP4 TFE3 TGFBRAP1 TGS1 THBD THBS1 THEMIS2 THOC3 THRA TICAM1 TIMP1 TIPARP TLDC2 TM7SF3 TMEM101 TMEM106A TMEM138 TMEM179B TMEM201 TMEM38B TMEM63B TMSB10 TMSB4X TNFAIP8 TNFRSF1B TNFSF13B TNK2 TOM1 TOP2B TOPBP1 TOR1B TOR2A TPD52 TREM2 TRIM21 TRIM22 TRIM36 TRIM5 TRIM52 TRIM56 TRIM65 TRIM8 TRIP13 TRPA1 TRPM4 TRPV2 TRUB1 TSEN2 TSPAN17 TSPAN31 TSPAN32 TSPOAP1 TSR1 TTC13 TTLL12 TTN TUBA4A TUBB3 TUBE1 TUG1 TWF2 TWNK TXLNG TYK2 TYROBP TYW5 UBALD2 UBC UBE2F UBE2L6 UBN2 UCHL5 UCK2 UHMK1 UHRF2 UNC93B1 UNG UPB1 URB1 URB2 USF1 USP18 UTP20 UTP25 UTP4 UXS1 VARS2 VAV2 VIM VIT VKORC1L1 VLDLR VPS13A VRK2 VSIR WASF1 WDR12 WDR13 WDR3 WDR36 WDR43 WDR49 WNT10B WNT7B WRN XAGE1B XPO4 XPO5 XPOT XRCC2 XRCC4 YEATS4 ZACN ZBTB17 ZBTB33 ZBTB46 ZBTB48 ZC3H12A ZC3HAV1L ZDHHC11 ZDHHC23 ZDHHC9 ZFAND3 ZFP36 ZFP36L2 ZFP69B ZGRF1 ZHX2 ZKSCAN8 ZMIZ1 ZNF121 ZNF234 ZNF24 ZNF275 ZNF385A ZNF529 ZNF580 ZNF585A ZNF587 ZNF710 ZNF74 ZNF761 ZNF770 ZNFX1 ZSCAN12 ZSWIM4 ZZZ3

Column: DataSheet_1.xlsx-A2B2-Unnamed_1
Caption: were taken into consideration. The full results of differentially expressed transcripts are shown in **Supplementary Tables S1**  Click here for additional data file
Genes (25): ACSL1 ARHGAP33 ARHGEF17 BIK CNOT12 CTSH DENND5A DGLUCY DMXL2 EIF3CL GAB2 GANC HSH2D ICAM1 KCNH6 MYO18A OGFRL1 PRTN3 PTGER4 RABL2A RGS16 RIMBP3B RRN3 SLC8A1 TPST2

Column: DataSheet_2.xlsx-NO_NQ_ZA1-Unnamed_1
Caption: The full results of differentially expressed transcripts are shown in Supplementary Tables S1 and **S2**  Click here for additional data file
Genes (304): ABCA7 ABCC1 ACACB ADGRE2 AGPAT4 AGRN AHR AIG1 AKR1C1 AKT1S1 ALAS1 AMPD3 ANKRD12 ANPEP ANXA2 AP1S2 ARHGEF6 ATP10A AXL B3GNT7 BCL3 BIRC3 BMF BST2 BTG2 C3 C3AR1 CA2 CACNB1 CALN1 CBFA2T3 CCDC57 CCL3 CCL3L3 CCR1 CD276 CD40 CD44 CD53 CD70 CD83 CDCA7L CDK20 CDKN1A CEBPZ CHST2 CIMAP1B CMPK2 CNTNAP1 COL7A1 COL9A3 CSF2RB CSTB CXCL8 CYB561A3 CYBB CYLD CYP1B1 CYP27A1 CYTIP DAPP1 DCANP1 DDIT4 DDX60 DDX60L DGKG DHX58 DIAPH2 DLL4 DPYSL2 DTX2 DTX3L DUSP2 DUSP6 EEPD1 EHD1 ELOA EPSTI1 ETS2 F3 FAM117B FAM20C FCAR FERMT3 FEZ1 FGR FLNA FOS GAS7 GBP2 GBP5 GGT1 GPR132 GPR68 GPT2 GRINA GSAP HAL HCK HERC5 HERC6 HGD HIPK2 HIVEP1 HLA-F HMOX1 ICOSLG ID2 IER5 IFI16 IFI27 IFI35 IFI44 IFI44L IFI6 IFIH1 IFIT5 IFITM1 IFITM3 IFNGR2 IKBKE IL10RA IL27RA IL4I1 IL6ST IRAK2 IRF7 IRX3 ISG15 ITGAX JAK3 JUN JUNB JUND KCNN4 KLHL5 KYNU LACTB LAMP5 LAP3 LFNG LGALS3 LILRA2 LIMD2 LPXN LRG1 LTK LY6E LYRM4 MAFB MAP1LC3A MAP1LC3B MARCKS ME1 METRNL MGLL MS4A3 MSC MSRB3 MT2A MTARC1 MX1 MX2 MYADM MYD88 NCF1 NCF2 NEU1 NFE2L3 NFKB2 NFKBIA NFKBIE NIBAN2 NINJ1 NPTX1 NREP NTSR1 OAS1 OAS2 OAS3 OASL OFD1 OLIG1 OLIG2 OPTN OSGIN1 P2RX4 PARP10 PARP12 PARP14 PARP9 PDGFA PHF11 PHLDA1 PIM1 PIP5K1C PKM PLA2G4C PLAUR PLEK PLEKHH3 PLEKHO1 PLEKHO2 PLIN2 PLSCR1 PML PNKD PODXL2 POU2F2 PPARD PPIF PPP1R15A PRDM1 PRLR PRPF40B PSAT1 PTPN22 PTPRE PTPRJ RAB13 RAB8B RASA4 REC8 RELB RFFL RGL1 RHBDF2 RIGI RIT1 RNF19B RNF213 ROS1 SAMD9 SAMD9L SAT1 SCO2 SDC4 SDCBP SEMA4A SERPINB2 SERPINI2 SERTAD1 SH2B3 SH3BP5 SHFL SIGLEC1 SIRPB1 SLAMF8 SLC15A3 SLC16A3 SLC25A10 SLC25A23 SLC2A6 SLC38A12 SLC43A1 SLC43A2 SLC7A11 SNX11 SOD2 SORCS2 SP110 SPI1 SPNS3 SQSTM1 SRC SRXN1 STAT1 STAT2 STEAP3 SUSD6 SYTL1 TAP1 TBC1D17 TBXAS1 TFE3 THBS1 THEMIS2 TIPARP TMEM138 TNF TNFAIP2 TNFAIP3 TNFSF13B TNIP1 TNK2 TOM1 TRAF3 TRIM21 TRIM22 TRIM36 TRIM56 TSPAN32 TUBA4A TYMP UPB1 USP18 UXS1 VSIR XAF1 ZBTB46 ZC3H12A ZMIZ1 ZMIZ2 ZNFX1

Column: DataSheet_2.xlsx-NO_NQ-Unnamed_1
Caption: The full results of differentially expressed transcripts are shown in Supplementary Tables S1 and **S2**  Click here for additional data file
Genes (158): ABCA3 ABCC3 ACSL1 ACVR2A ADGRG5 ADORA2A AFF3 ANXA4 ARHGEF17 ARHGEF18 ARL4A ARRDC4 ASIC1 ATP2B1 BATF BCL6 BID BLZF1 C1orf21 C5AR1 CAP2 CATSPER2 CCL2 CCL20 CCL3L1 CCL4 CCL4L1 CCL4L2 CD1D CHI3L1 CHMP5 CLIC4 CORO1A CYP51A1 DEF6 DENND5A DGKH DMXL2 DYSF EGR2 EIF1B ELL2 FAM151B FBXO30 FES FLCN FLT3 GALT GBP4 GCH1 GCLM GJA3 GP1BB GPR137B GSDMC GSR HDAC9 HIVEP2 HMGCS1 HSD17B11 HYAL3 ICAM1 IER3 IFIT1 IFIT3 IL32 INSIG1 ISG20 KCNH6 LACC1 LRRC37A LRRC45 LSS LYN MANBA MAP3K8 MASTL MCTP1 MFSD2A MINDY3 MMP9 MPO MPST MS4A14 MS4A6A MS4A7 MSMO1 MTF1 MUC1 MVK MYO18A MYO5A NAB2 NAMPT NAV3 NCAM2 NCOA7 NEDD4 NFAT5 NFKB1 NFKBIZ NID1 NIPAL3 NSMAF NUDT7 OTOF OTULINL PAK6 PALM PAX5 PDE4B PDLIM1 PEX5L PHGDH PIGF PIK3AP1 PIM2 PIM3 PMAIP1 PRKAG2 PSTPIP1 PSTPIP2 PTGER4 PTPN18 RAB20 RASGRF1 RESF1 RGS14 RGS16 RHOBTB3 RPS6KA4 SAMTOR SCAMP5 SELPLG SGK1 SIRPA SIX5 SLAMF7 SLC11A2 SLC37A1 SLC6A6 SMAD7 SOCS3 STAT3 THBS4 TNFAIP6 TP53INP2 TRIM16 TRIM25 TTC7A TTYH3 TXNRD1 VEGFA VMP1 WTAP ZC3H12C ZCCHC2 ZFYVE16

Column: DataSheet_2.xlsx-NO_ZA1-Unnamed_1
Caption: The full results of differentially expressed transcripts are shown in Supplementary Tables S1 and **S2**  Click here for additional data file
Genes (182): ABCA1 ABCA2 ADISSP AEN AFF1 AK2 AKAP1 ANKRD13B ANXA5 APBA3 APOL2 ARHGEF3 ATG7 ATP23 ATP2B4 BDH1 BLOC1S2 BMP8B BTN2A1 CARD19 CASP10 CCDC88A CCL5 CD36 CD9 CDCA7 CDCP2 CKB CLIP2 CNTNAP3B COL24A1 COL6A1 COL6A2 COLGALT1 CPEB4 CPT1A CSF1R CSRNP1 DAPK2 DGKD DHRS9 DHRSX DYNLT3 EDNRB EEF1E1 EIF2AK2 EMC3 EMP3 EPB41L3 ERLIN1 FAM110A FAM216A FARSA FBRS FGL2 FMNL3 FN1 FOXO3 FTL FUT7 G6PD GLUL GNA12 GPR160 GRAMD1B GSE1 GYG2 HES6 HLA-E HLX HPS4 IFNGR1 IL13RA1 IL4R IMPDH1 IRF1 IRF2 IRF5 IRF8 JUP KBTBD11 KIF17 LGALS9 LMNA LPAR1 LRFN4 LRP5 MAP7D1 MARS2 MEIOB MGAT4B MMP14 MMP15 MMP19 MOB3C MOV10 MPZ MTSS1 NABP1 NAGK NCOA3 NFIX NOD2 NQO1 NT5DC3 NUP210 OAF OSBPL11 OSBPL5 P2RY2 PALM2AKAP2 PANX2 PDLIM4 PEA15 PHACTR3 PHF7 PILRA PLAC8 PM20D2 POLR1G PPIE PPP1R18 PSAP PYCR1 RAPGEF1 RASGRP2 RENBP RET RGL2 RUBCNL RUNX2 SCRIB SDC2 SEPTIN6 SGTB SH3BP1 SH3PXD2A SH3TC1 SHANK1 SIRPD SLAIN1 SLC17A9 SLC19A1 SLC39A14 SLC45A3 SLC9A1 SLCO4A1 SORD SOX12 SP100 SPHK1 SPSB1 SQOR ST3GAL2 STAR STARD10 STRN STXBP5L SYCP2L SYNPO2 TALDO1 TCFL5 TFAP4 TFEB THBD TICAM1 TPD52 TRIM65 TRPA1 TSEN2 TTLL12 TYK2 UBE2L6 UNG VIT VLDLR WDR12 WDR49 WNT10B WNT7B ZKSCAN8 ZSWIM4

Column: DataSheet_2.xlsx-NQ_ZA1-Unnamed_1
Caption: The full results of differentially expressed transcripts are shown in Supplementary Tables S1 and **S2**  Click here for additional data file
Genes (14): ANKDD1A CLEC12A FLOT1 GTF2IRD2 MICAL2 MVD MYBPH POR RCN1 SHISA5 THRA VILL XAGE1B ZNF770

Column: DataSheet_2.xlsx-NO-Unnamed_1
Caption: The full results of differentially expressed transcripts are shown in Supplementary Tables S1 and **S2**  Click here for additional data file
Genes (376): ABHD12B ABHD4 ACO1 ACSL5 ACY1 ADA ADAM15 ADAM17 ADAM9 ADAR ADO ADPRS AFG2B AGAP5 AGER AGPAT2 AHNAK AHNAK2 AKIRIN2 AKR7A2 ALKBH2 AMPD2 ANKFY1 ANKRD33B ANXA7 ARHGAP24 ARHGAP45 ARHGEF25 ARMH1 ASB13 ASB2 ATF3 ATP6V0A1 ATP6V1A ATP6V1C1 ATP8B3 AZI2 BACH1 BIK BMP2K BRCA2 BTG3 BYSL C11orf21 C16orf54 C20orf96 C6orf62 CACFD1 CAMK2G CARD9 CC2D1B CCDC106 CCDC112 CCDC82 CCDC85B CCNL1 CCR2 CD320 CD58 CD80 CDK5RAP2 CENPV CES1 CFAP298 CFLAR CHCHD10 CHMP2B CHST12 CHST13 CITED2 CITED4 CKAP2L CLCN5 CLEC11A CLIP1 CLIP4 CLTCL1 CMTR1 CNN2 CNOT4 CPNE5 CRACR2B CREG1 CREM CUTA CWC27 DEDD2 DHTKD1 DIS3L DNAJB14 DNM1 DNMT3A DOCK4 DPY19L1 DPYSL3 DST DTNA DYNLT5 EAF1 ECH1 EIF3CL EIF4EBP1 EOGT ETV3 ETV6 EXOSC5 F8A2 FABP5 FAM177B FAM234B FMR1 FOXN2 FOXP1 FSCN1 FSTL3 FUCA1 GALK1 GAPT GAS2L3 GATD1 GDE1 GFOD1 GLRX5 GLS GMDS GMPR GPR141 GRK3 GTF2H2C GTPBP2 HAS3 HBEGF HEBP1 HEG1 HHEX HIF1A HMBS HMGCR HOMER3 HRH1 HSH2D HSPE1 HTATIP2 IFIT2 IL15RA IL23A IMP4 INPP5A IRAG2 ISL2 ISOC1 ITGAV JMJD8 KCNQ3 KCTD15 KIAA0930 KITLG KMO LAMA5 LAT2 LDLRAD3 LIPA LRP6 LRRC27 LYAR LYL1 MACROD1 MAD2L1 MAFF MALT1 MAP1B MAP2K3 MAP3K11 MAP3K15 MAP4K1 MCAT MCEMP1 MCF2L2 MCOLN3 MEF2A MEF2D MEST METTL5 MGST2 MICAL1 MLLT6 MPG MRAS MRM1 MRPL11 MRPL12 MRPS12 MRPS26 MRPS34 MSANTD3 MTHFD2 MXD1 MYC N4BP1 NAB1 NADK NAXE NCK2 NDUFS8 NEK8 NHERF1 NIBAN1 NME4 NOL4L NPEPL1 NRIP1 NRL NUDT16L1 OGFRL1 OSER1 P2RX7 PAFAH1B3 PAGR1 PANX1 PAQR5 PCDHGA12 PCDHGA6 PCGF5 PDCD6 PDCL3 PDE4D PDLIM2 PELI1 PFKFB3 PHAF1 PI4K2B PIGC PIK3R5 PLCXD1 PLEKHJ1 PLXNA3 PNPLA1 PNPLA8 PNPT1 POLR2H POLR3K POMGNT1 PPM1E PPM1K PPP1R1A PPP1R27 PRAM1 PRTN3 PTAFR PTGIR PTPN12 PTPRC PXDC1 PYCARD RAB5A RABL2B RAC3 RAP2C RBM19 REX1BD REXO4 RFLNB RGS19 RHBDL1 RHOB RHOXF2 RNF141 RNF44 RPS6KA2 RSAD2 RUBCN RUVBL2 SAMHD1 SAMSN1 SAPCD2 SCAMP4 SCCPDH SDR39U1 SEC22B SEPTIN5 SERINC2 SERPINE2 SFMBT2 SFXN2 SH3BP2 SH3PXD2B SHOX2 SIGMAR1 SIRAL2 SKIL SLC12A6 SLC12A9 SLC25A1 SLC25A22 SLC26A11 SLC4A11 SLC5A2 SLCO3A1 SLFN13 SMAP2 SMPD2 SNAI1 SNN SNX2 SOCS2 SPATA13 SPATC1L SPN SRM SSH1 STAT4 STAT5A STING1 STK40 STX10 STX11 STX12 SWT1 SYCP2 SYNJ1 TAGAP TANK TAP2 TBC1D16 TBC1D3E TBK1 TCEA2 TECPR2 TESMIN TFEC TLNRD1 TMBIM1 TMEM150B TMEM160 TMEM255A TNFRSF10B TNFSF10 TNN TP53BP2 TPCN1 TPRA1 TPST1 TPST2 TRABD TRAF1 TRIM38 TRIP10 TST TTLL4 UBE2Z ULBP2 UNKL USP12 USP20 USP28 USP49 VAMP8 VSNL1 WASHC2A WWC2 XIAP XRN1 YDJC ZBED1 ZBTB1 ZBTB18 ZBTB41 ZNF267 ZNF320 ZNF395 ZNF516 ZNF692 ZNF746 ZNF77 ZNG1E ZSWIM8

Column: DataSheet_2.xlsx-NQ-Unnamed_1
Caption: The full results of differentially expressed transcripts are shown in Supplementary Tables S1 and **S2**  Click here for additional data file
Genes (35): ADAMTSL4 ADCY7 B3GAT2 CPM CTSH DAG1 EAF2 ERLIN2 FCGR1A GRIK1 H2BC21 IDI1 KCNE1 KCTD12 LONRF1 MTFR2 NBPF15 PDZD7 PEX2 PPP1R35 PRPF6 RNF31 SCUBE1 SEMA7A SLC1A3 SULT1A4 TBC1D3B TEKTIP1 TMEM50B TMX4 TSPAN9 VCX VEGFD ZMYM3 ZNF226

Column: DataSheet_2.xlsx-ZA1-Unnamed_1
Caption: The full results of differentially expressed transcripts are shown in Supplementary Tables S1 and **S2**  Click here for additional data file
Genes (684): A4GALT ABCB6 ABCC4 ABHD11 ABHD12 ABR ACADM ACADS ACP2 ACSF2 ACVR1 ADAM8 ADAT2 ADD2 ADGRA3 AGAP1 AGPAT5 AGTRAP AIF1 AKR1C2 ALDH18A1 ALDH1B1 ALDH5A1 ALOX5AP AMOTL1 ANAPC1 ANAPC15 ANKLE1 ANKRD18A ANKRD50 ANXA1 ANXA8 AP1AR AP1S3 APOLD1 APPL1 AQP3 ARHGAP18 ARHGAP26 ARHGAP9 ARHGEF10 ARL6IP5 ARL8A ARLN ARMC7 ARMH4 ARRB1 ARRB2 ASAP2 ATF5 ATG4A ATP13A3 ATP1A2 ATP6V0A2 ATP6V1F ATP8B1 AUH B2M B4GALT6 B9D2 BACC1 BAMBI BARD1 BBS5 BBX BCAR1 BCAT1 BCL11A BCL2 BOLA2B BRAF BRD3 BTAF1 C18orf32 C19orf53 C1orf54 C2orf69 C4orf46 C6orf47 CACNA1A CACNA2D4 CAD CAMK1 CAMKK2 CAMSAP1 CAPN2 CCDC144A CCDC146 CCDC86 CCM2 CCNJL CD55 CD68 CD74 CD82 CDC45 CDC50A CDK12 CDK2 CEP43 CEP44 CEP83 CHCHD4 CHMP2A CHMP4B CHST11 CIDEB CLDN12 CLINT1 CLSTN3 CMTM3 CMTM4 COA7 COL1A1 COL9A2 CORO2A CPPED1 CPSF6 CPT1B CSF2RA CSTA CSTF3 CTSD CTSL CTSZ CXCL10 CXCR2 CYFIP1 CYP26B1 CYTH4 DALRD3 DAPK3 DCAF16 DCAF17 DDAH2 DDIAS DDX21 DDX6 DENND2D DHFR DHX33 DIPK1B DISC1 DNAJB2 DNTTIP1 DOK1 DOK2 DONSON DPP8 DPY19L3 DPYD DRC2 DTNBP1 DUSP18 E2F7 E2F8 EBI3 ECE2 ECM1 EDEM3 EDF1 EEIG2 EFHD2 EHD2 EIF2B4 ELOVL2 EMB EMC9 ENO2 EPAS1 EPDR1 ESYT1 ESYT2 ETFB EVI2A EXO1 EXTL2 FADS3 FAM120C FANCB FANCD2 FASN FBN2 FBRSL1 FBXL19 FBXO41 FCER1G FCGRT FEM1B FGD3 FKBP14 FKBP2 FKBP4 FLOT2 FLYWCH2 FMNL1 FOXP2 FSIP2 FXYD6 GALNT7 GDF1 GEMIN4 GEMIN5 GFM1 GGTLC2 GHRL GIMAP8 GIPC1 GLUD2 GLYCTK GMCL1 GNB3 GNPNAT1 GOLIM4 GOPC GPATCH3 GPC1 GPD1L GPM6B GPR137 GPR85 GPSM3 GPX1 GPX4 GRB10 GRIN2D GSDMD GTF3C4 GUF1 GXYLT1 H1-10 H2AC19 HABP4 HDAC7 HEATR1 HECTD1 HIP1 HIPK1 HIPK3 HLA-A HLA-C HLA-DRB1 HLA-DRB5 HOXA13 HRH2 HSPA4L HSPG2 HYCC1 IARS1 IER5L IFFO1 IFI27L2 IFT57 IFT88 IGF1R IL10RB IL1B IL1RAP IL21R IL2RG IPCEF1 IPO4 IPO5 IPO7 IQCN IQSEC2 IRF9 ITGA4 ITGAL ITGAM ITGB7 KANK1 KCNK5 KCNQ4 KIFC3 KLHL23 KNTC1 LACTB2 LANCL1 LARP4 LAT LCAT LGALS1 LGR4 LHX9 LILRB4 LIN9 LMAN1 LPAR2 LPP LRIG1 LRMDA LRRC34 LRWD1 LSM1 LTB LYPD6B MACIR MAN2A1 MAP3K3 MAT2A MATK MBTD1 MCM2 MCM6 MCOLN2 MDK MED14 MED21 MEI1 MELTF MFHAS1 MGA MICA MICALL1 MILR1 MIS18BP1 MITD1 MNDA MOSPD2 MRPL53 MS4A4A MSH2 MSRA MT1E MT1F MTHFD1 MTMR11 MTMR12 MTMR4 MTR MTRR MTSS2 MUC19 MVB12A MVP MYB MYBBP1A MYL6 MYSM1 NADK2 NAT10 NBPF11 NCF4 NCOA1 NDC1 NECAP2 NECTIN2 NEU3 NEURL4 NFATC1 NFKBIB NHLRC3 NHP2 NHSL1 NHSL3 NIP7 NKG7 NLE1 NME3 NME8 NNT NOC3L NOLC1 NOMO3 NOP16 NQO2 NT5DC4 NT5E NUDT22 NUP155 NUP160 ODC1 OGFR OPN3 ORAI1 OSBPL1A OTUD3 OTUD4 OTUD6B OXCT1 PADI2 PAICS PANK1 PAPSS1 PAQR8 PARD3 PARP1 PATZ1 PAXIP1 PCTP PDE1B PDLIM7 PDPR PDZD8 PFAS PFDN5 PGBD5 PGD PHF21A PHLDA3 PIK3CB PIK3CG PIK3R4 PIKFYVE PIR PKD1 PLCB3 PLD6 PLEKHA7 PLGRKT PLXNB2 PMS1 POGK POGLUT3 POLD4 POLR1A POLR1B POLR2J POLR3G POPDC3 PPAT PPIP5K2 PPM1M PPT2 PPTC7 PRDM5 PREPL PRKCD PRKCI PRKDC PRMT2IP PRMT3 PRPS1 PRRC1 PRSS12 PSMB9 PTER PTGR1 PTGS1 PTMS PTPRN2 PTPRO PTTG1 PTX3 PUM3 PUS7 PXK QSER1 QSOX2 R3HCC1 RAB11FIP2 RAB24 RAB31 RAB37 RAB43 RAB4B RAB5B RASAL2 RBCK1 RBFA RBM12B RBM38 RBMXL1 RCN3 RFC3 RGPD8 RHOC RHOG RIF1 RIPOR1 RLIG1 RLIM RMND5A RNASEK RNF130 RNF25 ROMO1 RPS6KA1 RRAGA RREB1 RRP9 S100A10 S100A6 S100A8 S1PR3 SACS SASS6 SAXO6 SCAMP1 SCAND1 SCD SCML2 SEH1L SEMA4C SEPHS1 SEPTIN3 SERINC5 SERPINB10 SERTAD2 SESN2 SETD6 SETD7 SETDB2 SH3BGRL3 SH3GL1 SHOC1 SINHCAF SIRT6 SKI SKP2 SLA SLC16A1 SLC19A2 SLC22A15 SLC25A15 SLC25A30 SLC25A36 SLC27A2 SLC29A1 SLC29A2 SLC2A9 SLC33A1 SLC37A2 SLC38A1 SLC38A5 SLC39A10 SLC39A13 SLC39A6 SLC40A1 SLC48A1 SLC4A5 SLC4A7 SLC66A2 SLC7A1 SLC9A9 SLC9B2 SLFN11 SLK SMAD5 SMAP1 SMARCC1 SMCHD1 SMIM29 SMN1 SMOX SNX20 SOCS4 SP140L SPAG7 SPIN1 SPIN4 SPTBN1 SRGAP2B SRPK1 SSBP3 SSX2IP ST14 STAC3 STRBP STX1A STX5 SUFU SULT1A2 SULT1A3 TAF1 TAF10 TAF1L TAPBP TARBP1 TASOR2 TAX1BP3 TBC1D24 TCERG1 TESK2 TEX15 TEX2 TGFB1 TGFBRAP1 TGS1 THOC3 TIMP1 TLDC2 TM7SF3 TMEM101 TMEM106A TMEM176B TMEM179B TMEM201 TMEM38B TMEM63B TMSB10 TMSB4X TNFAIP8 TNFRSF1B TOP2B TOPBP1 TOR1B TOR2A TREM2 TRIM5 TRIM52 TRIM8 TRIP13 TRPM4 TRPV2 TRUB1 TSPAN17 TSPAN31 TSPOAP1 TSR1 TTC13 TTN TUBB3 TUBE1 TUG1 TWF2 TWNK TXLNG TYROBP TYW5 UBALD2 UBC UBE2F UBN2 UCHL5 UCK2 UHMK1 UHRF2 UNC45B UNC93B1 URB1 URB2 USF1 UTP20 UTP25 UTP4 VARS2 VAV2 VIM VKORC1L1 VPS13A VRK2 WASF1 WDR13 WDR3 WDR36 WDR43 WRN XAGE1B XPO4 XPO5 XPOT XRCC2 XRCC4 YEATS4 ZACN ZBTB17 ZBTB33 ZBTB48 ZC3HAV1L ZDHHC11 ZDHHC23 ZDHHC9 ZFAND3 ZFP36 ZFP36L2 ZFP69B ZGRF1 ZHX2 ZNF121 ZNF234 ZNF24 ZNF275 ZNF385A ZNF529 ZNF580 ZNF585A ZNF587 ZNF710 ZNF74 ZNF761 ZSCAN12 ZZZ3

Column: fimmu-12-632154.nxml--Gene_Symbol
Caption: ADP-heptose or with live bacteria of H. pylori wild type ( Figure 3B , **Table 4**)  Selected human gene transcripts regulated by ADP-heptose co-incubation of human monocyte/macrophage cells line Thp-1 (cut-off of fourfold regulated in comparison to mock, from two independent experiments [biological replicates])SLC2A6OAS3PLA2G4CBCL3IL8CHST2RELBC3CSF1RMX1OAS2CD40NFKB2C1orf147NCF1BTG2PLEKHO1FEZ1GAS7FTHL16NCF1BRP11-274P12.1RP4-646B12.2TNFAIP3IFI6PARP14NFKBIAPDGFACYBBLIMD2TRIM16LAKR1C1MSCCD44CD83LPXNMT2ATFEBTYMPME1OLIG2XAGE1BRP11-350E12.1
Genes (11): ALPK1 CCL4 CXCL8 GAPDH IL1B IRF3 IRF7 NLRP3 NOD1 TIFA TLR2

Column: fimmu-12-632154.nxml--Name
Genes (36): AKR1C1 BCL3 BTG2 C3 CD40 CD44 CD83 CHST2 CSF1R CXCL8 CYBB FEZ1 GAS7 IFI6 LIMD2 LPXN ME1 MSC MT2A MX1 NCF1 NFKB2 NFKBIA OAS2 OAS3 OLIG2 PARP14 PDGFA PLA2G4C PLEKHO1 RELB SLC2A6 TFEB TNFAIP3 TYMP XAGE1B
